Paper: PMC6134256
Gene lists read by software from the paper's tables and supplementary files (Rummagene). Names were converted to human gene symbols, whatever the organism studied; row order is not kept.

Column: Table_1.XLSX-Supplem_Table_2-Supplementary_Table_2_In_silico_splicing_alteration_analysis_of_HBOC_and_Lynch_syndrome_variants_collected_in_the_discovery_set
Caption: Supplementary Table **1**  Click here for additional data file
Genes (13): BRCA2 MSH2 BRCA1 PALB2 PMS2 ATM TP53 CDH1 PTEN MLH1 BRIP1 RAD51D STK11

Column: Table_1.XLSX-Supplem_Table_6-Supplementary_Table_6_In_silico_analysis_of_variants_potentially_affecting_donor_splice_site_in_the_validation_dataset; Table_1.XLSX-Supplem_Table_8-Supplementary_table_8_Values_of_SSF-like_and_MES_via_Alamut_Visual_2_10_and_via_SpiCe_for_validation_dataset
Caption: Supplementary Table **1**  Click here for additional data file
Genes (13): PMS2 MSH6 PALB2 CDH1 STK11 ATM MSH2 MLH1 TP53 CHEK2 BRCA1 BRCA2 BRIP1

Column: Table_1.XLSX-Supplem_Table_7-Supplementary_Table_7_In_silico_analysis_of_phase_2_for_acceptor_site_with_the_validation_dataset
Caption: Supplementary Table **1**  Click here for additional data file
Genes (11): MSH2 PALB2 BRCA2 MSH6 MLH1 ATM TP53 PMS2 CDH1 BRCA1 STK11
